Source: Rummagene, which extracts columns of genes from supplementary tables. Genes are given as human symbols even where the study used another organism, and not in the table's order.

Genes (588): A2M, AARS1, ABCD3, ABCF3, ABHD14B, ACAA2, ACACA, ACIN1, ACLY, ACP1, ACSL4, ACTA1, ACTB, ACTN1, ACTN4, AGRN, AHNAK, AHNAK2, AIMP2, AK1, AKR1C2, AKR1C3, ALDH3A1, ALDH7A1, ALDOA, ALDOC, ALYREF, ANLN, ANXA1, ANXA2, ANXA3, ANXA5, ANXA6, AP2B1, AP2M1, AP2S1, APEH, APLP2, ARPC4, ARPC5, ASNS, ASPH, ATAD3C, ATF1, ATF3, ATIC, ATP1A1, ATP5F1B, ATP5F1D, ATP5PD, ATP6AP1, ATP6V1E1, ATXN2L, BASP1, BAZ2A, BCAP31, BHLHE40, BOP1, BRIX1, BTF3, BUB3, BZW1, BZW2, CAD, CALD1, CAP1, CAPG, CAST, CBX5, CCN1, CCN2, CCNB1, CCT2, CCT3, CCT4, CCT5, CCT6A, CCT7, CCT8, CDC6, CDC7, CDK9, CDKN2A, CEBPZ, CFL2, CHAMP1, CHCHD3, CHMP1B, CIZ1, CKAP2L, CKB, CLSPN, CLU, CNN2, CNOT1, COL12A1, COPRS, COPZ1, COTL1, COX7A2, CPS1, CPSF1, CPSF2, CPSF6, CRIM1, CRIP1, CS, CSDE1, CTNNA1, CTNNB1, CTNNBL1, CTPS1, CTSD, CTTN, CUL4A, CUL4B, CYBA, DAB2, DDB1, DDT, DDX17, DDX19A, DDX21, DDX39A, DDX3X, DDX42, DDX47, DDX5, DHCR7, DHFR, DHRS3, DHX15, DHX9, DLAT, DLD, DMAP1, DNM2, DPM3, DPYSL2, DPYSL3, DSTN, DYNC1H1, DYNC1I2, ECHS1, EEF1A1, EEF1G, EEF2, EFTUD2, EGR1, EIF2A, EIF2S3, EIF3C, EIF3D, EIF3H, EIF4A1, EIF4A3, EIF4B, EIF4G1, ELAVL1, ENO1, EPPK1, ERMP1, ETFB, ETS2, EWSR1, EXOSC2, EZR, FARSA, FASN, FBLN1, FBN1, FDPS, FEN1, FIS1, FKBP10, FLNA, FLNB, FLOT1, FN1, FNDC3B, FSCN1, FSTL1, FUBP1, FUS, FXR1, G3BP1, G6PD, GALNT2, GANAB, GAPDH, GART, GATAD2B, GEMIN4, GLRX3, GNAI3, GNAS, GNB3, GNS, GOLPH3, GOT2, GPI, GRSF1, GSN, GSTM2, GSTO1, GTSE1, H1-10, H1-4, H2AC12, H2BC11, H2BC12, H3-3A, H3C1, H4C1, HACD2, HADHA, HEBP1, HELLS, HJURP, HK2, HLA-A, HLA-C, HLA-G, HMGCS1, HNRNPA0, HNRNPA2B1, HNRNPAB, HNRNPC, HNRNPD, HNRNPDL, HNRNPF, HNRNPH1, HNRNPH2, HNRNPH3, HNRNPK, HNRNPL, HNRNPM, HNRNPU, HSDL2, HSP90AA1, HSP90AB1, HSP90B1, HSPA1A, HSPA4, HSPA5, HSPA8, HSPA9, HSPB1, HSPD1, HSPE1, HSPG2, IDH1, IK, ILF3, IMMT, IMPDH2, IPO5, IQGAP1, IQGAP3, IRF2BP2, ITPR3, JUN, JUNB, JUP, KARS1, KHDRBS1, KHSRP, KIAA1671, KIF20A, KIF22, KIF2C, KIF5B, KIFC1, KPNA2, LAMB3, LASP1, LDHA, LDHB, LGALS1, LIMCH1, LMAN1, LMNA, LMO7, LPL, LPP, LRRC47, LSM4, LUZP1, MACROH2A1, MAP4, MAPK1, MAPRE1, MAT2A, MATR3, MBD4, MCL1, MCM2, MCM3, MCM4, MCM5, MCM6, MCM7, MDH2, MELK, MFAP1, MGST3, MISP, MKI67, MORF4L2, MRPS2, MSH6, MSN, MT-CO2, MTA3, MTHFD1, MUC16, MVP, MYDGF, MYH9, MYL12A, MYL6, MYO1C, MYO1E, MYOF, NACA, NAP1L4, NASP, NCAPD2, NDUFB10, NDUFB11, NDUFB4, NDUFS1, NDUFS7, NEDD9, NHERF1, NIBAN2, NME1, NNT, NOLC1, NOMO3, NONO, NOP2, NOSIP, NPM1, NR4A1, NR4A3, NSRP1, NSUN2, NUCLEOLIN, NUDT21, NUMA1, NUP107, NUP155, NUSAP1, OLFML2A, OS9, OSER1, OXCT1, OXSR1, P4HB, PABPC1, PAFAH1B1, PALLD, PARK7, PARP1, PARP4, PC, PCBP1, PCBP2, PDE2A, PDIA6, PDLIM5, PDLIM7, PDXDC1, PEG10, PEPD, PFN1, PGAM2, PGD, PGK1, PHB2, PHGDH, PKM, PLD3, PLEC, PLK1, PLS3, PLXNB2, PNRC1, POLD1, POLD3, POLR2A, POLR2K, PPDPF, PPIA, PPIB, PPP1CB, PPP6C, PRDX1, PRDX6, PRKAA1, PRKAR1A, PRKDC, PRMT5, PRPF19, PRPF6, PRPF8, PRPS2, PRRC1, PRRC2C, PSMB1, PSMB5, PSMB6, PSMB8, PSMC2, PSMC3, PSMD14, PSMD8, PTBP1, PUF60, RAB10, RAB14, RAB1A, RAB5C, RAC2, RACGAP1, RANBP2, RAP1B, RARS1, RBBP4, RBM4B, RBMX, RCC1, RECQL, RNF40, RO60, ROCK1, RPA1, RPL10A, RPL14, RPL15, RPL17, RPL18A, RPL19, RPL23, RPL23A, RPL24, RPL26, RPL27, RPL28, RPL29, RPL3, RPL32, RPL34, RPL4, RPL5, RPL7, RPL7A, RPL8, RPL9, RPN2, RPS10, RPS11, RPS14, RPS15A, RPS16, RPS19, RPS21, RPS28, RPS3, RPS3A, RPS4X, RPS5, RPS6, RPS7, RRM1, RRM2, RTRAF, S100A11, S100A6, SAFB, SCD, SDHA, SDHB, SEC23A, SEC31A, SERF2, SERPINE2, SERPINH1, SETX, SF3B2, SFPQ, SGK1, SH3BP5, SH3GL1, SHMT1, SHMT2, SKP1, SLC25A3, SLC25A5, SLC3A2, SMARCA5, SMARCC1, SMARCD1, SMC4, SMOC1, SNAPC1, SND1, SNRPA, SNRPB, SNRPD3, SON, SPTAN1, SPTBN1, SQSTM1, SREBF1, SREBF2, SRGAP2B, SSRP1, ST13, STAU1, STRBP, SUMO2, SUPT16H, SYAP1, SYNCRIP, SYNM, TAF9, TAGLN2, TALDO1, TARS1, TES, TFAM, TFG, TFRC, TGFBI, TGM2, THBS1, TJP1, TKT, TLN1, TLN2, TMED9, TMPO, TMSB10, TMSB4X, TMX1, TOMM5, TOP2A, TPI1, TPM1, TPM2, TRAP1, TRIM28, TRIP12, TRMT112, TSR1, TTC1, TUBA1C, TUBA4A, TUBB, TUBB4B, TUBG1, TUFM, TXNRD1, TYMS, U2AF2, UBA1, UBAP2, UBAP2L, UBC, UFD1, UPF1, UQCRC2, UTP18, VAPA, VASP, VCL, VCP, VIM, WDR1, XRCC5, XRCC6, YBX1, YLPM1, ZC3HAV1, ZFP36L1, ZFR
Column: mmc4.xlsx-EGF_30min_Peptides_Replicate_3-Gene
Caption: Table S3. EGF 30 min Time Course, Related to Figure 3

Genes (1235): A2M, AARS1, ABCC3, ABCE1, ACAA2, ACACA, ACAD9, ACADVL, ACAT2, ACBD3, ACIN1, ACKR3, ACLY, ACO2, ACOT1, ACOX1, ACP1, ACSL3, ACSL4, ACTA1, ACTB, ACTN1, ACTN4, ACTR1A, ACTR3, ADGRG1, ADSL, ADSS2, AGRN, AHCY, AHCYL1, AHNAK, AHNAK2, AIFM1, AIMP1, AIP, AJUBA, AK2, AK3, AKAP9, AKR1B1, AKR1C2, AKR1C3, ALAS1, ALDH1B1, ALDH3A1, ALDH3A2, ALDH3B1, ALDH7A1, ALDH9A1, ALDOA, ALDOC, ALYREF, AMOTL2, ANKH, ANLN, ANTXR1, ANXA1, ANXA11, ANXA2, ANXA3, ANXA4, ANXA5, ANXA6, ANXA7, AP1B1, AP2B1, AP2M1, AP2S1, AP3B1, AP3D1, AP3M2, APEH, APLP2, APP, ARCN1, ARF4, ARF5, ARHGEF7, ARID1B, ARL6IP5, ARL8B, ARMC6, ARMCX2, ARPC3, ARPC4, ARPC5, ASPH, ATAD2, ATAD3A, ATF1, ATF3, ATF6, ATIC, ATP1A1, ATP2A2, ATP5F1A, ATP5F1B, ATP5F1D, ATP5IF1, ATP5MC1, ATP5ME, ATP5MF, ATP5MG, ATP5PB, ATP5PD, ATP5PO, ATP6AP2, ATP6V1A, ATP6V1E1, ATP6V1H, ATXN10, ATXN2L, AURKA, B4GALT1, BAG2, BAG3, BAG6, BASP1, BCAP31, BCAS2, BCLAF1, BID, BLVRA, BOP1, BSG, BST2, BTBD3, BTF3, BUB1B, BUB3, BZW1, BZW2, C19orf33, C19orf53, C3, CACYBP, CAD, CALD1, CALML3, CALU, CAND1, CANX, CAP1, CAPG, CAPN1, CAPN2, CAPRIN1, CAPZA1, CAST, CAT, CAVIN1, CBR1, CBR3, CBS, CBX3, CC2D1A, CCAR2, CCDC124, CCDC80, CCN1, CCN2, CCNA2, CCNB1, CCNB2, CCPG1, CCT2, CCT3, CCT4, CCT5, CCT6A, CCT7, CCT8, CD2BP2, CD44, CDC27, CDC37, CDC42EP2, CDC5L, CDCA8, CDH13, CDK11A, CDK5RAP2, CDK5RAP3, CDK9, CENPF, CEP170, CFL2, CHCHD2, CHD4, CHD8, CHMP1B, CHMP2A, CHMP2B, CHMP3, CHMP4B, CHP1, CHRAC1, CHTF8, CIZ1, CKAP4, CKB, CLNS1A, CLSPN, CLSTN1, CLTA, CLTC, CLU, CMPK1, CNOT1, COL12A1, COL14A1, COL4A2, COL5A1, COPA, COPB1, COPB2, COPG1, COPS3, COPZ1, CORO1B, CORO1C, COX14, COX4I1, COX5A, COX5B, COX6C, COXFA4, CPD, CPS1, CPSF2, CPT1A, CS, CSDE1, CSE1L, CSNK2B, CST3, CSTF2, CTNNA1, CTNNAL1, CTNNB1, CTNND1, CTPS1, CTSD, CTTN, CUEDC2, CUL4A, CYB5R3, CYBA, CYFIP1, CYP1B1, CYP51A1, DAB2, DAG1, DARS1, DCTN2, DDB1, DDT, DDX1, DDX17, DDX19A, DDX21, DDX23, DDX24, DDX39B, DDX3X, DDX42, DDX46, DDX47, DDX5, DDX56, DDX6, DEGS1, DEK, DHFR, DHRS3, DHX15, DHX9, DIDO1, DIS3, DKC1, DLAT, DLD, DLST, DMD, DNAJA1, DNAJB1, DNAJC11, DNM1L, DNM2, DNMBP, DNMT1, DNTTIP2, DPYD, DPYSL2, DPYSL3, DRG1, DSG2, DSN1, DSTN, DTL, DUSP1, DUT, DYNC1H1, EBNA1BP2, ECH1, ECHDC1, ECHS1, ECT2, EDIL3, EEF1A1, EEF1B2, EEF1D, EEF1G, EEF2, EEFSEC, EFTUD2, EGR1, EHBP1L1, EHD1, EHD2, EIF2A, EIF2S1, EIF2S2, EIF2S3, EIF3A, EIF3B, EIF3C, EIF3E, EIF3F, EIF3G, EIF3I, EIF3L, EIF4A1, EIF4A3, EIF4B, EIF4G1, EIF4H, EIF5A2, EIF6, ELAC2, ELAVL1, ELP1, EMC1, ENO1, EPB41L1, EPHA2, EPHA7, EPHX1, EPN1, EPPK1, EPRS1, ERLIN1, ERP29, ESYT1, ETF1, ETFA, ETFB, ETS2, EWSR1, EXOC3, EXOSC10, EXOSC2, EZR, FAM120A, FAM186A, FARP1, FARSA, FARSB, FASN, FAU, FBL, FBLN1, FBN1, FDFT1, FDPS, FEN1, FH, FIGNL1, FKBP1A, FKBP4, FKBP5, FKBP9, FLII, FLNA, FLNB, FLOT1, FN1, FOXK2, FSTL1, FUBP1, FUBP3, FUS, FXR1, G3BP1, G3BP2, G6PD, GALNT2, GALNT7, GANAB, GAPDH, GART, GATA6, GBP2, GCN1, GDF15, GDI1, GDI2, GEMIN4, GHITM, GIGYF2, GIPC1, GLOD4, GLRX3, GLS, GLUD1, GMNN, GMPS, GNAI2, GNAI3, GNAS, GNB3, GNG12, GNL2, GNL3, GOLGA2, GOLM1, GOT1, GOT2, GPI, GRHPR, GRSF1, GSN, GSR, GSS, GSTK1, GSTM3, GSTO1, GSTP1, GTF2I, GTF3C1, H2AC7, H2AZ1, H2BC11, H2BC12, H3-3A, H3C1, H4C1, HACD2, HADH, HADHA, HADHB, HARS1, HDGF, HDLBP, HEBP1, HELLS, HERC1, HK1, HK2, HLA-A, HMGB1, HMGCR, HMGCS1, HNRNPA0, HNRNPA1, HNRNPA2B1, HNRNPA3, HNRNPAB, HNRNPC, HNRNPD, HNRNPH1, HNRNPH2, HNRNPH3, HNRNPK, HNRNPL, HNRNPM, HNRNPR, HNRNPU, HP1BP3, HPRT1, HSD17B10, HSDL2, HSP90AA1, HSP90AB1, HSP90B1, HSPA1A, HSPA4, HSPA5, HSPA8, HSPA9, HSPB1, HSPD1, HSPE1, HSPG2, HSPH1, HUWE1, IARS1, ID3, IDH1, IDH3G, IER2, IGF2BP3, IK, IL18, ILF2, ILF3, ILK, IMMT, IMPDH2, INTS1, INTS11, IPO5, IPO7, IPO9, IQGAP1, IRF2BPL, ITGA11, ITGA3, ITGA5, ITGAV, ITGB1, ITGB4, ITM2B, JAK1, JUN, JUNB, JUP, KANK2, KARS1, KDM1A, KDM2A, KHDRBS1, KHSRP, KIF11, KIF20A, KIF22, KIF23, KIF2C, KIF5B, KIFC1, KIFC3, KIRREL1, KLF5, KPNA2, KPNB1, KTN1, LAMB1, LAMB2, LAMB3, LAMC1, LAMP1, LANCL1, LAP3, LARP1, LARP4, LARS1, LASP1, LDHA, LDHB, LDLR, LGALS1, LGALS3BP, LIG1, LIMCH1, LIN7C, LIX1L, LMAN1, LMNA, LMNB1, LMO7, LONP1, LOX, LPL, LRP11, LRPPRC, LSM4, LTA4H, LUC7L2, LYPLA2, MACROH2A1, MAD1L1, MAGED2, MAGEF1, MAP1B, MAP1LC3A, MAP4, MAT2A, MATR3, MCAM, MCL1, MCM2, MCM3, MCM4, MCM5, MCM6, MCM7, MDH1, MDH2, MED17, MEPCE, MGST3, MISP, MKI67, MLF2, MMUT, MOB1B, MORF4L1, MORF4L2, MOV10, MPG, MRE11, MRPL45, MRPL47, MRPS16, MRPS2, MRPS25, MSH2, MSH6, MSLN, MSN, MTA2, MTAP, MTCH2, MTHFD1, MTHFD1L, MTHFD2, MTREX, MUC16, MYADM, MYC, MYH10, MYH13, MYH9, MYL12A, MYL6, MYL9, MYO1C, MYO1E, MYOF, MZT2B, NAA15, NACA, NANS, NAP1L1, NAP1L4, NAPA, NASP, NCAPD2, NCAPG, NCAPG2, NCKIPSD, NCOA4, NCOR2, NDC80, NDFIP2, NDRG1, NDRG3, NDUFA10, NDUFA13, NDUFA6, NDUFAB1, NDUFB10, NDUFB11, NDUFB7, NDUFS1, NEDD9, NFIB, NFKB2, NHERF1, NIBAN2, NIPBL, NME1, NME2, NMT1, NNT, NOL11, NOL6, NOLC1, NOMO3, NONO, NOP2, NOP56, NOP58, NOPCHAP1, NOSIP, NPEPPS, NPM1, NPNT, NQO1, NR3C1, NR4A1, NR4A3, NRAS, NRDC, NSA2, NSDHL, NSF, NSUN2, NUCB1, NUCKS1, NUCLEOLIN, NUFIP2, NUMA1, NUP107, NUP155, NUP160, NUP188, NUP210, NUP85, NUP93, NUP98, NUSAP1, ODC1, OGA, OGT, OLA1, ORMDL2, OSBPL8, OSBPL9, OXCT1, P4HB, PA2G4, PABPC1, PABPC4, PABPN1, PAICS, PAK2, PALLD, PARK7, PARP1, PARP4, PAWR, PBK, PBXIP1, PC, PCBP1, PCBP2, PCNA, PCNP, PCSK9, PDAP1, PDCD4, PDCD6IP, PDE3A, PDHB, PDIA3, PDIA6, PDLIM5, PDS5B, PEBP1, PEG10, PEPD, PFAS, PFDN1, PFDN5, PFKM, PFKP, PFN1, PGD, PGK1, PGM1, PGRMC1, PHB2, PHF6, PHGDH, PHPT1, PIAS2, PIBF1, PICALM, PIP4K2C, PKM, PLA2G4A, PLD3, PLEC, PLK1, PLK2, PLOD1, PLOD2, PLS3, PLXNB2, PMPCB, PMVK, PNP, POLA1, POLD2, POLDIP3, POLR1E, POLR2A, POLR2B, POLR2L, PPA1, PPIA, PPIB, PPL, PPP1CA, PPP1CB, PPP1R13L, PPP1R3C, PPP2CA, PPP2R2A, PPP4C, PRDX1, PRDX6, PRELID1, PREP, PRKAA1, PRKAR1A, PRKCSH, PRKDC, PRMT5, PRPF19, PRPF6, PRPF8, PRPS2, PRRC1, PRRC2B, PRRC2C, PSAT1, PSIP1, PSMA1, PSMA4, PSMA5, PSMA6, PSMA7, PSMB1, PSMB3, PSMB4, PSMB6, PSMB7, PSMC1, PSMC2, PSMC3, PSMC4, PSMC5, PSMD14, PSMD3, PSMD4, PSMD6, PSMD8, PSME1, PSME3IP1, PTBP1, PTGR1, PTPN6, PTPRF, PTTG1, PUF60, PUM3, PUS1, PUS7, PXDN, PYCR1, PYGB, QKI, QSOX1, RAB10, RAB11A, RAB14, RAB2A, RAB5A, RAB5C, RAB6A, RAB7A, RAB9A, RABGAP1, RAC2, RACK1, RAD23B, RAD50, RALA, RAN, RANBP2, RANBP6, RAP1B, RARS1, RBM12, RBM14, RBM22, RBM39, RBM45, RBM4B, RBMS1, RBMX, RCC1, RCC2, RCL1, RDX, RECQL, REEP5, RELA, RFC1, RFC2, RHEB, RHOB, RHOC, RICTOR, RNASEH2A, RNF20, RNF40, RO60, ROCK2, RPA1, RPL10, RPL10A, RPL11, RPL12, RPL13, RPL13A, RPL14, RPL15, RPL17, RPL18, RPL18A, RPL19, RPL22, RPL23, RPL23A, RPL24, RPL26, RPL27, RPL28, RPL29, RPL3, RPL30, RPL31, RPL32, RPL34, RPL35, RPL35A, RPL4, RPL5, RPL6, RPL7, RPL7A, RPL8, RPL9, RPLP0, RPLP2, RPN1, RPN2, RPS10, RPS11, RPS12, RPS13, RPS14, RPS15A, RPS16, RPS18, RPS19, RPS2, RPS21, RPS24, RPS25, RPS26, RPS27A, RPS28, RPS3, RPS3A, RPS4X, RPS5, RPS6, RPS6KA1, RPS7, RPS9, RPSA, RRAGA, RRBP1, RRM1, RRM2, RRP36, RSL1D1, RTCB, RTF2, RTL6, RTL8A, RTN4, RTRAF, RUVBL1, RUVBL2, S100A11, S100A4, SAE1, SAFB, SART1, SBDS, SCD, SCP2, SCRN1, SDAD1, SDHA, SDHB, SEC16A, SEC22B, SEC23A, SEC24C, SEC31A, SEH1L, SELENOS, SEMA3C, SERBP1, SERPINB1, SERPINB5, SERPINE1, SERPINE2, SERPINH1, SERPINI1, SET, SF1, SF3A1, SF3A3, SF3B1, SF3B2, SF3B3, SF3B6, SFPQ, SFXN1, SH2D4A, SH3BP5, SH3GLB2, SH3PXD2B, SHMT1, SHMT2, SIGMAR1, SIK1, SLC1A5, SLC25A1, SLC25A13, SLC25A3, SLC25A5, SLC2A1, SLC34A3, SLC38A2, SLC38A5, SLC3A2, SLC7A11, SLC7A2, SLC7A5, SMARCA2, SMARCA5, SMARCC1, SMC1A, SMC2, SMC3, SMC4, SMOC1, SMU1, SNAP29, SNCG, SND1, SNRNP200, SNRPA, SNRPB, SNRPD3, SNRPE, SNW1, SON, SORD, SPTAN1, SPTBN1, SQSTM1, SRA1, SREBF2, SRFBP1, SRGAP2, SRI, SRM, SRP54, SRPRB, SRRM2, SRSF3, SSRP1, ST13, STAG2, STAT1, STAT3, STAU1, STIP1, STMN1, STOM, STOML2, STRAP, STX5, SUB1, SUCLA2, SUCLG2, SUMO2, SUN1, SUPT16H, SUPT5H, SYNCRIP, SYNM, TAF7, TAF9B, TAGLN, TAGLN2, TALDO1, TAPBP, TARS1, TAX1BP1, TBCA, TCAF1, TCEA1, TCEAL4, TCOF1, TCP1, TFG, TFRC, TGFB1I1, TGFBI, TGM2, THBS1, THOP1, THRAP3, THYN1, TIMP2, TIPARP, TJP1, TJP2, TK1, TKFC, TKT, TLN1, TMED4, TMED9, TMEM109, TMEM43, TMOD3, TMPO, TMSB4X, TMX1, TNPO1, TNS3, TNS4, TOB1, TOMM5, TOMM70, TOP1, TOP2A, TPI1, TPM1, TPM2, TPM3, TPM4, TPR, TPX2, TRAP1, TRAPPC1, TRAPPC3, TRIM28, TRIP12, TRIP13, TRMT112, TRRAP, TRUB2, TSC22D1, TUBA1C, TUBA4A, TUBB, TUBB4A, TUBB4B, TUBB6, TUBG1, TUFM, TWF1, TXLNA, TXN, TXNDC17, TXNL1, TXNRD1, U2AF2, UBA1, UBAP2, UBAP2L, UBE2R2, UBE2V2, UBL5, UBL7, UBQLN2, UBR4, UBR7, UBTF, UBXN1, UFD1, UGDH, UQCRC1, UQCRC2, USP1, USP14, USP5, VARS1, VASP, VAT1, VCL, VCP, VDAC1, VDAC2, VIM, VIRMA, VPS26A, VPS35, VPS52, WASF2, WDR1, WDR3, WDR46, WDR6, WDR76, WEE1, WNK1, WNT5A, WTAP, XPO1, XRCC5, XRCC6, YARS1, YBX1, YBX3, YME1L1, YTHDF1, YWHAB, YWHAE, YWHAG, YWHAH, YWHAQ, YWHAZ, ZC3H14, ZC3H15, ZC3HAV1, ZFP36L1, ZFP91, ZFR, ZNF622, ZNF638, ZYX
Column: mmc4.xlsx-EGF_30min_Peptides_Replicate_4-Gene
Caption: Table S3. EGF 30 min Time Course, Related to Figure 3

Genes (1844): A2M, AARS1, ABCB7, ABCC1, ABCC3, ABCC9, ABCE1, ABCF1, ABCF2, ABHD4, ABI1, ABL1, ABLIM1, ACAA1, ACAA2, ACACA, ACAD9, ACADM, ACADVL, ACAT2, ACKR3, ACLY, ACO1, ACOT13, ACOT7, ACOT9, ACP1, ACSL3, ACSL4, ACTA1, ACTB, ACTG1, ACTG2, ACTL6A, ACTN1, ACTN4, ACTR1A, ACTR2, ACTR3, ADAM10, ADAR, ADD1, ADGRG1, ADH5, ADNP, ADSL, ADSS2, AFG2A, AGFG2, AGL, AGPS, AGRN, AHCTF1, AHCY, AHCYL1, AHNAK, AHNAK2, AHSA1, AIFM1, AIMP1, AIMP2, AIP, AK1, AK2, AK9, AKAP11, AKAP9, AKR1B1, AKR1C2, AKR1C3, ALAS1, ALDH18A1, ALDH1A2, ALDH1B1, ALDH3A1, ALDH3A2, ALDH3B1, ALDH7A1, ALDH9A1, ALDOA, ALDOC, ALYREF, AMOTL2, ANKFY1, ANKHD1, ANKRD17, ANLN, ANTXR1, ANXA1, ANXA11, ANXA2, ANXA3, ANXA4, ANXA5, ANXA6, ANXA7, ANXA8, AP1B1, AP1S1, AP2A2, AP2B1, AP2M1, AP2S1, AP3B1, AP3M2, APEH, APLP2, APP, AQR, ARCN1, ARF4, ARF5, ARFGAP2, ARHGAP11A, ARHGDIA, ARHGEF1, ARID1A, ARL2, ARMCX2, ARPC3, ARPC4, ARPC5, ARPC5L, ASCC3, ASNS, ASPH, ASPM, ASXL1, ATAD2, ATAD3A, ATAD3C, ATF1, ATF3, ATF6, ATG101, ATIC, ATL3, ATP1A1, ATP1A3, ATP1B3, ATP2A2, ATP2B4, ATP2C1, ATP5F1A, ATP5F1B, ATP5F1C, ATP5F1D, ATP5IF1, ATP5MC1, ATP5ME, ATP5PB, ATP5PD, ATP5PO, ATP6AP1, ATP6AP2, ATP6V0A1, ATP6V0D1, ATP6V1A, ATP6V1B2, ATP6V1C1, ATP6V1D, ATP6V1E1, ATP6V1H, ATRX, ATXN10, ATXN2L, AURKA, AURKAIP1, AURKB, B4GALT1, BAG2, BAG6, BAIAP2L1, BASP1, BAZ1B, BCAP31, BCLAF1, BCS1L, BHLHE40, BID, BKGD, BLVRA, BMP1, BOP1, BRAT1, BRD3, BRIX1, BSG, BST2, BTF3, BTG1, BUB1B, BUB3, BUD23, BYSL, BZW1, BZW2, C19orf53, C1orf198, C8orf33, C9orf78, CACYBP, CAD, CALD1, CALM1, CALU, CAND1, CANX, CAP1, CAPG, CAPN1, CAPNS1, CAPRIN1, CAPZA2, CAPZB, CAST, CAT, CAVIN1, CBR1, CBR3, CBX3, CBX4, CBX5, CCAR2, CCDC124, CCDC137, CCDC50, CCDC6, CCDC80, CCDC86, CCN1, CCN2, CCNA2, CCNB1, CCNB2, CCND3, CCPG1, CCT2, CCT3, CCT4, CCT5, CCT6A, CCT7, CCT8, CD44, CDC27, CDC37, CDC42, CDC5L, CDC6, CDC73, CDCA4, CDH13, CDH2, CDK1, CDK11A, CDK2, CDK4, CDK5RAP2, CDK5RAP3, CDK9, CDKN2A, CDKN2C, CDT1, CENPF, CEP170, CEP57, CEP85, CEP97, CFL1, CFL2, CHAF1B, CHAMP1, CHCHD2, CHCHD3, CHD4, CHEK1, CHERP, CHMP1A, CHMP1B, CHMP2A, CHMP2B, CHMP3, CHMP4A, CHMP4B, CHP1, CHRAC1, CHTF8, CKAP2, CKAP2L, CKAP4, CKAP5, CKB, CLASP1, CLIC1, CLIC4, CLINT1, CLNS1A, CLSPN, CLSTN1, CLTA, CLTC, CLU, CMPK1, CNN2, CNN3, CNOT1, CNOT12, CNOT2, CNP, COASY, COBL, COG6, COL12A1, COL14A1, COL1A1, COL25A1, COL3A1, COL4A2, COL4A4, COL5A1, COPA, COPB1, COPB2, COPG1, COPS3, COPZ1, CORO1B, CORO1C, COX14, COX4I1, COX5A, COX5B, COX6C, COXFA4, CPS1, CPSF7, CPT1A, CRABP2, CREB1, CRIP1, CRTAP, CRYZ, CS, CSDE1, CSE1L, CSNK1A1, CSNK1D, CSNK1E, CSNK2B, CSRP1, CST3, CSTF1, CSTF2, CSTF2T, CTBP1, CTNNA1, CTNNB1, CTPS1, CTSD, CTSL, CTTN, CTTNBP2NL, CUL2, CUL3, CUL4B, CWC15, CWC27, CYB5R3, CYBRD1, CYC1, CYFIP1, CYP51A1, DAB2, DAG1, DAP3, DARS1, DCAF1, DCAF13, DCK, DCTN1, DCTN4, DDB1, DDOST, DDT, DDX1, DDX17, DDX18, DDX19A, DDX21, DDX23, DDX24, DDX27, DDX39A, DDX3X, DDX41, DDX42, DDX46, DDX47, DDX5, DDX54, DDX56, DEK, DGKD, DHCR7, DHFR, DHPS, DHRS4, DHX15, DHX30, DHX38, DHX40, DHX9, DIAPH1, DIDO1, DIS3, DKC1, DLAT, DLD, DLST, DNAH1, DNAJA1, DNAJB1, DNAJB4, DNAJC11, DNAJC12, DNAJC8, DNM1L, DNM2, DNMT1, DNTTIP1, DNTTIP2, DPF2, DPM1, DPM3, DPYSL2, DPYSL3, DRG1, DRG2, DSG2, DSTN, DTL, DUSP1, DUT, DVL2, DYNC1H1, DYNC1I2, DYNC1LI2, DYNC2I2, EBNA1BP2, ECD, ECE1, ECH1, ECHDC1, ECHS1, ECT2, EDIL3, EEF1A1, EEF1B2, EEF1D, EEF1G, EEF2, EEIG2, EFHD2, EFR3A, EFTUD2, EGR1, EHBP1L1, EHD1, EHD2, EID1, EID2, EIF2A, EIF2AK1, EIF2AK2, EIF2B2, EIF2S1, EIF2S2, EIF2S3, EIF3A, EIF3B, EIF3C, EIF3D, EIF3E, EIF3F, EIF3G, EIF3H, EIF3I, EIF3L, EIF4A1, EIF4A3, EIF4B, EIF4G1, EIF4G2, EIF4H, EIF5A, EIF5A2, EIF6, ELAC2, ELAVL1, ELOA, ELOB, ELOVL1, ELP1, EMC1, EMC10, EMC4, EMC7, EMD, EMG1, ENO1, ENO3, ENSA, EPB41L1, EPHA2, EPHX1, EPPK1, EPRS1, ERCC3, ERGIC1, ERH, ERLIN1, ERLIN2, ERP29, ERP44, ESYT1, ETF1, ETFA, ETFB, ETS2, EWSR1, EXOC3, EXOC3L4, EXOC4, EXOSC10, EXOSC2, EXOSC3, EXOSC6, EZR, FADS2, FAM111B, FAM120A, FAM50A, FANCI, FAR1, FARP1, FARSA, FARSB, FASN, FAU, FBLN1, FBN1, FBN2, FDFT1, FDPS, FEN1, FERMT2, FGF2, FH, FIGNL1, FIS1, FKBP10, FKBP4, FKBP8, FKBP9, FLII, FLNA, FLNB, FLOT1, FLOT2, FN1, FNDC3B, FOSL2, FRMPD1, FSCN1, FSTL1, FUBP1, FUBP3, FUS, FXR1, FYTTD1, G3BP1, G3BP2, G6PD, GABARAPL2, GADD45GIP1, GALNT2, GALNT7, GANAB, GAPDH, GART, GATA6, GATAD2A, GATAD2B, GBP1, GCN1, GDI1, GDI2, GEMIN4, GFPT1, GGA2, GGCX, GHITM, GIGYF2, GINS3, GLO1, GLOD4, GLRX3, GLS, GLUD1, GLUL, GMNN, GMPS, GNA14, GNAI2, GNAI3, GNAS, GNB3, GNE, GNG12, GNL2, GNL3, GNL3L, GOLGA2, GOLGB1, GOLIM4, GOLPH3, GOT1, GOT2, GPATCH4, GPC1, GPD2, GPI, GPKOW, GPS1, GRB2, GRHPR, GRSF1, GSN, GSPT1, GSR, GSS, GSTK1, GSTM3, GSTO1, GSTP1, GTF2F1, GTF2H2, GTF2I, GTF3C1, GTF3C5, GTPBP1, GTPBP4, GTSE1, H1-10, H1-2, H2AC12, H2BC11, H2BC12, H2BC17, H2BC18, H3-3A, H3C1, H4C1, HACD2, HACD3, HADH, HADHA, HADHB, HARS1, HAT1, HAUS4, HCFC1, HDGF, HDLBP, HELLS, HERPUD1, HGS, HIBADH, HINT1, HK1, HLA-A, HLA-B, HMGB1, HMGB2, HMGCR, HMGCS1, HMOX1, HNRNPA0, HNRNPA1, HNRNPA2B1, HNRNPA3, HNRNPAB, HNRNPC, HNRNPD, HNRNPDL, HNRNPF, HNRNPH1, HNRNPH2, HNRNPH3, HNRNPK, HNRNPL, HNRNPLL, HNRNPM, HNRNPR, HNRNPU, HNRNPUL1, HNRNPUL2, HP1BP3, HPRT1, HSD17B10, HSD17B4, HSDL2, HSP90AA1, HSP90AB1, HSP90B1, HSPA1A, HSPA4, HSPA4L, HSPA5, HSPA8, HSPA9, HSPB1, HSPD1, HSPE1, HSPG2, HSPH1, HUWE1, HYOU1, IARS1, ID3, IDH1, IDH3G, IER2, IFITM1, IGF2BP1, IGF2BP3, IGFBP7, IGSF10, IK, IKBKG, IL18, ILF2, ILF3, ILK, IMMT, IMP3, IMPDH1, IMPDH2, INCENP, INF2, INTS1, INTS10, INTS11, IPO5, IPO7, IPO9, IQGAP1, IQGAP3, IRF2BPL, ISOC1, ITGA11, ITGA3, ITGA5, ITGAV, ITGB1, ITGB4, ITPR3, JAK1, JPT1, JUN, JUNB, JUP, KANK2, KARS1, KDM1A, KDM2A, KHDRBS1, KHSRP, KIF11, KIF14, KIF20A, KIF20B, KIF22, KIF23, KIF2A, KIF2C, KIF4A, KIF5B, KIFC1, KIFC3, KLC1, KLC2, KLF10, KLF2, KLF5, KLHL13, KLHL21, KLHL9, KNL1, KNOP1, KPNA2, KPNB1, KRAS, KTN1, L1CAM, LAMA4, LAMB2, LAMB3, LAMC1, LANCL1, LARP1, LARP4, LARS1, LASP1, LDHA, LDHB, LDLR, LEO1, LETM1, LGALS1, LGALS3BP, LIMCH1, LIN7C, LIX1L, LMNA, LMNB1, LMNB2, LMO7, LPCAT1, LPL, LPP, LRP11, LRPPRC, LRRC47, LSM14B, LSM4, LSS, LUC7L2, LUZP1, LY6K, MACROH2A1, MAEA, MAGED2, MAGEF1, MAGT1, MAP1B, MAP2K6, MAP4, MAP7, MAP7D2, MAPK1, MARCHF7, MAT2A, MAT2B, MATR3, MBOAT7, MCL1, MCM2, MCM3, MCM4, MCM5, MCM6, MCM7, MDC1, MDH1, MDH2, ME1, MED17, MED20, MELK, MET, METTL13, METTL3, MFAP1, MFF, MGA, MGST2, MGST3, MICOS13, MIDN, MIF, MISP, MKI67, MKRN2, MLF2, MLH1, MMADHC, MMUT, MN1, MOB1B, MORF4L1, MORF4L2, MOV10, MPST, MRE11, MRPL1, MRPL16, MRPL17, MRPL2, MRPL21, MRPL22, MRPL36, MRPL37, MRPL49, MRPL58, MRPS15, MRPS17, MRPS2, MRPS21, MRPS25, MRPS27, MRPS34, MRRF, MRTFA, MSH2, MSH6, MSLN, MSN, MTA1, MTA2, MTAP, MTCH1, MTCH2, MTHFD1, MTHFD1L, MTHFD2, MTMR12, MTMR2, MTOR, MTPN, MTR, MTREX, MUC16, MVP, MYBBP1A, MYC, MYG1, MYH7, MYH9, MYL12A, MYL6, MYL9, MYO10, MYO15A, MYO1C, MYO1E, MYOF, MZT2B, NAA15, NACA, NAP1L1, NAP1L4, NAPA, NASP, NAV1, NAV2, NBR1, NCAPD2, NCDN, NCKAP1, NCKIPSD, NCOA3, NCOA4, NCOR1, NCOR2, NDC1, NDC80, NDFIP2, NDUFA1, NDUFA10, NDUFA13, NDUFA7, NDUFAF3, NDUFB11, NDUFB3, NDUFB4, NDUFB7, NDUFC2-KCTD14, NDUFS1, NDUFS2, NDUFS5, NDUFV1, NEDD9, NEK7, NFE2L2, NFIB, NFX1, NFYC, NHERF1, NHP2, NIBAN2, NIF3L1, NIPBL, NLN, NME1, NME7, NMT1, NNT, NOC2L, NOC4L, NOL11, NOL6, NOL7, NOLC1, NOMO2, NOMO3, NONO, NOP16, NOP2, NOP56, NOP58, NOSIP, NOTCH2, NPEPPS, NPM1, NPNT, NPR3, NQO1, NR2F2, NR3C1, NR4A1, NR4A2, NR4A3, NRDC, NSA2, NSDHL, NSF, NSRP1, NSUN2, NUCB1, NUCB2, NUCKS1, NUCLEOLIN, NUDC, NUDT1, NUDT12, NUDT21, NUDT9, NUFIP2, NUMA1, NUP107, NUP133, NUP153, NUP155, NUP160, NUP188, NUP205, NUP214, NUP85, NUP93, NUP98, NUSAP1, NXF1, OAT, OCIAD1, ODC1, OGDH, OGT, OLFML2A, OPA1, OS9, OSBP, OSBPL8, OSBPL9, OSER1, OTULIN, OXCT1, P4HB, PA2G4, PABPC1, PABPC4, PABPN1, PAFAH1B3, PAICS, PAIP2, PAK2, PALLD, PALM2AKAP2, PALMD, PAPSS1, PARK7, PARP1, PARP4, PATJ, PATL1, PAWR, PBK, PBRM1, PC, PCBP1, PCBP2, PCCB, PCMT1, PCNA, PCNP, PCSK9, PCYT2, PDAP1, PDCD10, PDCD11, PDCD4, PDCD6IP, PDCL, PDE3A, PDHA1, PDHB, PDIA3, PDIA4, PDIA6, PDK4, PDLIM1, PDLIM5, PDLIM7, PDS5A, PEBP1, PEG10, PFAS, PFDN1, PFDN6, PFKM, PFKP, PFN1, PFN2, PGAM1, PGAM5, PGD, PGK1, PGM1, PGM3, PGRMC2, PHB2, PHF14, PHF6, PHGDH, PHIP, PHPT1, PICALM, PIGK, PIP4K2C, PJA2, PKM, PLA2G4A, PLAA, PLCD3, PLD3, PLEC, PLK1, PLK2, PLOD1, PLOD2, PLRG1, PLS3, PMPCA, PMPCB, PNKD, PNN, PNP, PNRC1, PODXL, POLA1, POLD1, POLD2, POLD3, POLDIP2, POLDIP3, POLE3, POLR1A, POLR1E, POLR2A, POLR2B, POLR2E, POLR2K, POLR2L, POLR3C, POMP, POTEJ, PPA1, PPAT, PPFIA1, PPIA, PPIB, PPIE, PPIF, PPIL3, PPIL4, PPL, PPME1, PPP1CA, PPP1CB, PPP1CC, PPP1R13L, PPP1R15B, PPP1R3C, PPP2CA, PPP2CB, PPP2R1A, PPP2R5E, PPP3CA, PPP4C, PPP5C, PPT1, PRC1, PRDX1, PRDX5, PRDX6, PRELID1, PREP, PRIM2, PRKAA1, PRKAA2, PRKAR1A, PRKAR1B, PRKCSH, PRKDC, PRMT1, PRMT5, PRPF19, PRPF3, PRPF31, PRPF40A, PRPF6, PRPF8, PRPS2, PRPSAP1, PRRC1, PRRC2B, PRRC2C, PRSS21, PSAP, PSAT1, PSIP1, PSMA1, PSMA2, PSMA3, PSMA4, PSMA5, PSMA6, PSMA7, PSMB1, PSMB3, PSMB4, PSMB5, PSMB6, PSMB7, PSMC1, PSMC2, PSMC3, PSMC4, PSMC5, PSMD1, PSMD11, PSMD12, PSMD13, PSMD14, PSMD2, PSMD3, PSMD4, PSME1, PSME3, PSPC1, PTBP1, PTGR1, PTOV1, PTP4A2, PTPN1, PTPRF, PTPRS, PTTG1, PUF60, PUM3, PUS1, PXDN, PXN, PYCR1, PYCR2, PYGL, QKI, QNG1, QTRT2, RAB10, RAB11A, RAB14, RAB1A, RAB2A, RAB5A, RAB5C, RAB7A, RAB8A, RABGAP1, RAC1, RAC2, RACGAP1, RACK1, RAD18, RAD21, RAD23A, RAD23B, RAD50, RAI14, RALA, RAN, RANBP1, RANBP2, RANBP9, RANGAP1, RAP1B, RARS1, RAVER1, RBBP4, RBFOX2, RBIS, RBM12, RBM22, RBM28, RBM34, RBM39, RBM4, RBM4B, RBM5, RBM8A, RBMS1, RBMS2, RBMX, RBMXL1, RCC1, RCC2, RDH10, RDH11, RDX, RECQL, REEP5, RELA, RETSAT, RFC1, RFC2, RFC3, RHEB, RHOA, RHOC, RIF1, RIOK3, RLIM, RNASEH2A, RNF181, RNF40, RO60, ROBO1, ROCK1, ROCK2, RPA1, RPA3, RPL10, RPL10A, RPL11, RPL12, RPL13, RPL13A, RPL14, RPL15, RPL17, RPL18, RPL18A, RPL19, RPL22, RPL23, RPL23A, RPL24, RPL26, RPL27, RPL27A, RPL28, RPL29, RPL3, RPL30, RPL31, RPL32, RPL34, RPL35, RPL35A, RPL4, RPL5, RPL6, RPL7, RPL7A, RPL8, RPL9, RPLP0, RPLP2, RPN2, RPRD2, RPS10, RPS11, RPS12, RPS13, RPS14, RPS15A, RPS16, RPS17, RPS18, RPS19, RPS2, RPS21, RPS24, RPS25, RPS26, RPS27A, RPS28, RPS29, RPS3, RPS3A, RPS4X, RPS5, RPS6, RPS6KA1, RPS6KA2, RPS7, RPS8, RPS9, RPSA, RRAGA, RRAGB, RRBP1, RRM1, RRM2, RRP1, RRP1B, RRP36, RRS1, RSF1, RSL1D1, RTCB, RTF2, RTL6, RTL8C, RTN4, RUVBL1, RUVBL2, S100A11, S100A4, S100A6, SACK1H, SAE1, SAFB, SAP18, SAP30, SAR1A, SARNP, SARS2, SART1, SART3, SBDS, SBNO1, SCAF11, SCAMP3, SCAMP4, SCD, SCO1, SCPEP1, SCRN1, SDAD1, SDCBP, SDHA, SDHB, SEC16A, SEC22B, SEC23A, SEC24A, SEC24C, SEC31A, SEC61B, SEH1L, SELENOO, SELENOS, SEMA3C, SENP3, SEPTIN11, SEPTIN7, SEPTIN9, SERBP1, SERF2, SERINC1, SERPINB1, SERPINB5, SERPINB6, SERPINE1, SERPINE2, SERPINH1, SERPINI1, SETD7, SETX, SF1, SF3A1, SF3A2, SF3A3, SF3B1, SF3B2, SF3B3, SF3B6, SFN, SFPQ, SFT2D2, SFXN3, SGK1, SGTA, SH3BGRL3, SH3BP5, SH3GLB1, SH3PXD2B, SHCBP1, SHMT1, SHMT2, SIGMAR1, SIK1, SIN3A, SKP1, SKP2, SLC1A5, SLC25A13, SLC25A24, SLC25A3, SLC25A5, SLC25A6, SLC2A1, SLC34A3, SLC35B2, SLC38A1, SLC38A2, SLC38A5, SLC3A2, SLC7A5, SLK, SLU7, SMARCA1, SMARCA2, SMARCA4, SMARCA5, SMARCC1, SMARCC2, SMC1A, SMC2, SMC3, SMC4, SMNDC1, SMOC1, SMU1, SNAP29, SNCG, SND1, SNRNP200, SNRPA, SNRPB, SNRPC, SNRPD2, SNRPD3, SNRPF, SNU13, SNW1, SNX2, SON, SORBS2, SORD, SOX9, SP100, SPAG7, SPAG9, SPATS2L, SPDL1, SPTAN1, SPTBN1, SPTLC1, SQLE, SQSTM1, SREBF2, SRI, SRP14, SRP54, SRP68, SRP72, SRP9, SRPRB, SRRM2, SRRT, SRSF1, SRSF2, SRSF9, SSBP1, SSR3, SSR4, SSRP1, ST13, STAG2, STAT1, STAT3, STAU1, STEEP1, STIL, STIP1, STK26, STK38L, STMN1, STOM, STOML2, STRAP, STT3A, STT3B, STX5, SUB1, SUCLA2, SUCLG1, SUMO2, SUN1, SUPT16H, SUPT6H, SYAP1, SYNCRIP, SYNM, SYNPO, SYT12, TAF7, TAF9, TAF9B, TAGLN, TAGLN2, TALDO1, TAPBP, TARDBP, TARS1, TBCA, TBCB, TBL3, TCAF1, TCEA1, TCERG1, TCF12, TCOF1, TCP1, TELO2, TES, TEX264, TFG, TFPI, TFRC, TGFBI, TGM2, THBS1, THOC2, THOP1, THRAP3, TIAL1, TIMM23, TIMP1, TIMP2, TIPARP, TIPRL, TJP1, TJP2, TK1, TKT, TLN1, TMBIM6, TMCO1, TMED9, TMEM109, TMEM132A, TMEM209, TMEM245, TMEM43, TMEM9, TMOD3, TMPO, TMSB4X, TMX1, TMX2, TNFAIP1, TNPO1, TNPO3, TNRC18, TNRC6B, TNS3, TNS4, TOB1, TOE1, TOMM5, TOMM70, TOP1, TOP2A, TOP2B, TOR1AIP1, TP53BP1, TPGS1, TPI1, TPM1, TPM2, TPM3, TPM4, TPR, TPX2, TRAP1, TRIM16, TRIM24, TRIM28, TRIP12, TRIR, TRMT1, TRMT112, TRNAU1AP, TRUB2, TSC2, TSC22D1, TSLIG3B, TSPYL1, TTC1, TTC33, TTK, TTN, TUBA1B, TUBA1C, TUBA4A, TUBB, TUBB4B, TUBB6, TUBG1, TUFM, TUFT1, TWF1, TXLNA, TXLNG, TXN, TXNL4A, TXNRD1, TYMS, U2AF2, UAP1L1, UBA1, UBA2, UBA6, UBAP2, UBAP2L, UBC, UBE2C, UBE2M, UBE2N, UBE2R2, UBE2S, UBE2T, UBE2V1, UBE4B, UBQLN1, UBQLN2, UBXN1, UBXN4, UFD1, UGDH, UGGT1, UNC45A, UNG, UPF1, UQCR10, UQCRB, UQCRC1, UQCRC2, URB1, UROD, USO1, USP1, USP11, USP14, USP22, USP5, USP7, USP9X, UTP11, UTP14A, UTP18, UTP6, VAMP8, VAPA, VAPB, VARS1, VASP, VAT1, VCL, VCP, VDAC1, VDAC2, VGLL4, VIM, VIRMA, VPS26A, VPS35, VPS52, VPS53, WARS1, WASF2, WASHC2C, WDHD1, WDR1, WDR18, WDR33, WDR43, WDR6, WDR76, WEE1, WIPF1, WNK1, WNT5A, WNT5B, XAB2, XPO1, XRCC5, XRCC6, YARS1, YBX1, YIF1A, YKT6, YME1L1, YTHDF2, YTHDF3, YWHAB, YWHAE, YWHAG, YWHAH, YWHAQ, YWHAZ, YY2, ZBTB11, ZC3H14, ZC3H15, ZC3HAV1, ZFAND5, ZFP36L1, ZFP91, ZFR, ZFYVE16, ZMAT2, ZNF106, ZNF217, ZNF367, ZNF622, ZNF638, ZNHIT6, ZWINT, ZYX
Column: mmc5.xlsx-EGF_15min_Proteins_Median_Norm-Gene
Caption: Table S4. EGF 15 min Time Course, Related to Figure 4

Paper: PMC6249402 (part 2 of 5)
